Paper: PMC3887297
Gene lists read by software from the paper's tables and supplementary files (Rummagene). Names were converted to human gene symbols, whatever the organism studied; row order is not kept.

Column: bjc2013698x4.xls-Supplementary_Table_S1-Supplemenraty_Table_S1_649_genes_up-regulated_by_PVT-1_knockdown
Caption: Click here for additional data file
Genes (409): AATF, ABCA5, ABCB6, ABCD3, ABITRAM, ABT1, ACER1, ACO1, ACTR3, ACTR5, ADAM9, ADH4, ADH5, ADIPOR1, ADRA1A, AFG2A, AIFM1, AK3, AKTIP, AMTN, ANKRD63, ANLN, AP2A1, APBA2, APLN, APMAP, ARF4, ARFGEF2, ARHGAP11B, ARHGAP5, ARHGAP9, ARL5A, ARL6IP1, ARRDC4, ARX, ASH1L, ATL2, ATP6V1A, B4GALT1, BBS7, BBX, BCAS2, BIRC7, BMI1, BMS1, BSG, BTBD8, BUB1, C10orf120, C11orf65, C1orf122, C3orf38, C5orf15, C5orf58, C6orf15, CALM2, CASP9, CBLL2, CCDC92, CCL11, CCNB1, CCNG1, CCT6B, CD14, CDK8, CDRT15L2, CDYL, CEBPG, CENPC, CENPQ, CEPT1, CFL1, CHST8, CIMAP2, CLK1, CLPX, CLTC, CMA1, CMAS, CMC2, CMIP, CMTM1, CNN2, CNOT1, CNP, CNR2, COMMD8, CPA5, CPAP, CPEB4, CPSF3, CRIPT, CRNKL1, CRYGN, CSTF1, CT55, CTSH, CWC27, CYP17A1, CYP2B6, CYP3A4, DCAF7, DCD, DCN, DCPH1, DDHD1, DEFB103B, DHX32, DNAJC24, DSTN, DYNC1LI1, EIF4ENIF1, EIF4G2, ENPP2, ENTPD3, ERG28, ERH, ERLEC1, EXOC2, EXOSC7, FAR1, FBXO21, FBXO22, FBXO33, FCER2, FCRLB, FICD, FOS, FOXJ3, FTO, FYTTD1, GABARAP, GABARAPL2, GALNT2, GANAB, GANC, GCSAM, GDAP1, GIPC2, GIPC3, GJC2, GPC4, GPR146, GPR17, GPRC5D, GSK3A, GZMB, H3C1, HDIP1, HDLBP, HEXB, HHLA2, HLA-DPA1, HNRNPA0, HPF1, HSF2, HSPB3, IFNE, IL12RB1, IL17C, IL27, ISLR, ITIH6, ITM2C, KATNA1, KDELR1, KDM5B, KIDINS220, KIF23, KIF5B, KIR3DL3, KLC1, KLKB1, KPNA5, KRABD3, KRT31, LANCL3, LARP4, LARS1, LATS2, LDB3, LGR4, LILRA6, LLPH, LPXN, LRRC19, LRRC75A, LSM12, LTA4H, LTB, MAD2L1, MAGT1, MAP3K2, MAP4K3, MAPK6, MATCAP2, MED26, MFAP5, MFF, MFN1, MGARP, MOGAT3, MORF4L1, MPC2, MPHOSPH6, MPZ, MRPS30, MSANTD2, MT-CO2, MT-CO3, MTM1, MTMR9, MTPAP, MYDGF, MYL12B, MYLK2, NAA25, NCOA3, NDUFA1, NDUFB3, NDUFS1, NLRP5, NMT2, NOS2, NPC2, NR2E1, NR4A3, NSD1, NUP155, OLFML1, OR10H4, OR10P1, OR13D1, OR13H1, OR52E8, OR5L2, OR5M8, OR7A10, OR8H3, OTUD1, P2RX3, PABIR1, PARD3, PARK7, PARVA, PAX4, PBK, PBOV1, PCDHGA9, PDCL, PDE6D, PDGFRL, PDK2, PDLIM7, PEBP4, PHKB, PI4K2A, PIGH, PIGK, PIK3R6, PKDREJ, POLR1A, POLR2B, POM121L12, POU5F1, PPA1, PPP1R1A, PPP2CA, PPP2CB, PPP2R1A, PPP2R2A, PPTC7, PRAP1, PRCP, PRDX3, PRKRA, PRSS38, PSENEN, PSMG3, PTP4A2, PTPN4, PTPRF, PTS, RAB18, RABEPK, RAE1, RAP2C, RAPGEF2, RARS1, RASD1, RBM26, RBM44, RBM48, RBM7, RBM8A, RDH16, RMC1, RNF11, RNGTT, ROCK1, RPF2, RPL15, RPL32, RPN1, RPS24, RRAGC, RRAS2, RSL1D1, S100A7A, SAAL1, SAP18, SART3, SCPEP1, SEC11C, SH3BGRL, SLA, SLC22A14, SLC6A4, SLC7A14, SMAD4, SMCO1, SMG1, SMIM11, SMU1, SNU13, SNX2, SNX9, SOCS5, SPANXN2, SPAST, SPEM1, SPRED1, SPRN, SRP54, SRSF10, SSTR4, STAM, STAM2, STRN3, STXBP3, SYTL5, TARS3, TBC1D12, TBC1D22A, TCF12, TCP10L, TEN1, TFRC, TIMM21, TJP1, TLR10, TMEM184C, TMEM236, TMEM237, TMEM9B, TMPRSS4, TNFRSF10D, TNFRSF9, TOP1, TP53BP1, TPBG, TRIM42, TRIO, TSPAN31, TTC13, TTC17, TTC8, TXNDC17, UBE2E3, UBE2N, UBE2W, UBE3B, UBL3, UBL5, UBR2, UGP2, UHRF2, UQCRFS1, USP16, USP34, USP44, USP6NL, USP8, USPL1, UTP6, VPS26A, VPS8, VTN, WASHC3, WASHC4, WDR1, WDR26, WDR75, WFIKKN2, WSB1, WSB2, XIAP, XPR1, YES1, ZC3H15, ZCCHC9, ZDHHC13, ZDHHC17, ZFC3H1, ZMPSTE24, ZNF25, ZNF516, ZNF683, ZNF853

Column: bjc2013698x6.xls-Supplementary_Figure_S3-Unnamed_2
Caption: Click here for additional data file
Genes (8): ARHGAP5, CASP9, GZMB, PPP2CA, PPP2CB, PPP2R2A, ROCK1, SMAD4

Column: bjc2013698x5.xls-SUpplementary_Table_S2-Supplementary_Table_S2_538_genes_down-regulated_by_PVT-1_knockdown
Caption: Click here for additional data file
Genes (390): ABCB8, ABCC1, ABCD4, ACLY, ACY1, AGPAT1, AK2, AKR1A1, ANKRD13D, AP3B2, APBA3, APEH, APEX1, APOBEC3D, ARMCX6, ASB2, BCCIP, BOK, BRICD5, C1QL2, C1RL, C1orf35, CACNA1C, CACNB3, CAMK2G, CBX7, CCDC14, CCDC40, CCDC74B, CCDC77, CCDC97, CCM2, CCS, CD2BP2, CD7, CDC45, CDCA7L, CDK1, CDK10, CDK16, CEP85, CFAP410, CHAF1A, CHMP4A, CHRNA5, CIDEC, CLHC1, CLIP2, CLMB, CNNM2, CNOT11, CNPPD1, CNPY3, COG4, COQ8B, CPNE2, CPNE6, CPNE7, CPT1B, CSKMT, CTAG1A, CTDNEP1, CYB5D1, CYB5R5, DAND5, DCP1B, DDB1, DDC, DDX49, DEF6, DEFB121, DELE1, DGKZ, DMTN, DNAH11, DOC2A, DOK2, DPH2, DPP3, DZANK1, EAF2, EDC3, EHMT2, EIF2B5, EIF2D, EIF3B, EIF3G, ELP2, ELSPBP1, EML3, EMSY, EVA1C, F12, FABP4, FAM110D, FAM167B, FAN1, FBXO9, FDPS, FLAD1, FMR1NB, FRS3, FTSJ1, FYRD1, GAREM2, GFOD2, GNRH1, GPATCH2L, GRAMD1A, GRK6, GSDMD, GTPBP3, H2AC12, H2AC15, H2AC20, H3C13, H3C15, H3C8, HAUS4, HIRIP3, HMGA1, HMX2, HNRNPA1, HNRNPA3, HPS1, HS3ST6, HS6ST1, HSP90AB1, HUWE1, ICE2, ID4, IFI35, IFT122, IFT140, IGSF3, IMP4, INHBA, INTS11, IQCC, IQGAP1, IQGAP3, IRF1, IRF3, ITPRIPL2, JOSD2, JPH1, KAT6B, KCNH5, KDM8, KIAA0825, KIAA0930, KIAA1614, KIF9, KIZ, KLHDC2, KLHDC8B, KLHDC9, KRT24, LDAF1, LETMD1, LHFPL2, LIMK2, LPCAT4, LRFN2, LRRC37A2, LRRC45, LRRC75B, LRRFIP1, LSM7, LST1, LYSMD4, MANBA, MAPK3, MCM5, MCM9, MCTS2, MED11, MED29, MESD, MIF4GD, MLLT6, MMP26, MMS19, MPST, MRGBP, MRPL17, MRPL55, MRPS18A, MSTO1, MTCL2, MUS81, MYBBP1A, MYO18A, MYO19, MZF1, NAPRT, NCLN, NDUFS7, NDUFV2, NES, NFIC, NME6, NOL12, NOL8, NPAP1, NRGN, OLIG2, OR11H12, OR2A7, OR2D2, OR2T33, OR4C3, OR6B3, OR8B2, PACSIN3, PAGE3, PAOX, PECR, PEF1, PELP1, PGGHG, PHACTR4, PHF20, PIGG, PIGX, PIGZ, PIH1D1, PIK3C2B, PITPNM1, PKD2L1, PLAU, PLEKHJ1, POGK, POLD2, POP5, PPARGC1B, PPCS, PPIL2, PPIL6, PPP1R2C, PPRC1, PRELID3A, PRKCG, PSEN1, PTBP1, PTGFRN, PTPRCAP, PVALB, PYM1, QPCTL, QRICH2, QSER1, R3HDM1, RAD23A, RAD9A, RAPGEF5, RARG, RASSF5, RASSF7, RAVER2, RBM10, RBMXL1, RCC1, RDH12, RFC2, RFPL1, RFPL2, RFPL3, RHNO1, RHOG, RIBC1, RIN1, RIPK1, RMND5B, RNF215, RNPEPL1, RPL12, RPUSD3, RRP1, RSAD1, RXYLT1, SAC3D1, SACS, SCX, SCYL1, SDHC, SELENON, SFI1, SGSH, SGSM3, SHARPIN, SIGMAR1, SIPA1L3, SLC13A2, SLC16A14, SLC19A1, SLC24A5, SLC25A11, SLC25A37, SLC25A5, SLC33A1, SLC35A2, SLC35E2B, SLC37A4, SLC39A2, SLC3A1, SLC4A10, SLC7A1, SLC7A6OS, SLCO4A1, SMARCC2, SMIM45, SMS, SNAPC3, SPATA6, SPIN3, SPSB2, SSH3, SSX7, ST18, STAT2, STEAP2, STEEP1, STYX, SUCLG2, TAFA3, TANC1, TAS2R39, TBC1D28, TBC1D31, TBC1D9B, TCAF1, TCF25, TCIRG1, TEDC2, TESK1, TIMM17A, TK2, TM7SF2, TMCO6, TMED6, TMEM129, TMEM141, TMEM144, TMEM259, TMEM35B, TMEM39B, TMEM44, TNPO2, TOE1, TONSL, TOPORS, TPGS1, TRAPPC3L, TREML1, TRIM4, TSKU, TSPAN10, TTLL12, TTYH2, TWF2, TYW2, UBE2G2, UBL4A, UCKL1, UNK, VEGFA, VMA22, VPS11, VSIG10, WDR12, WDR24, WT1, YDJC, YPEL1, ZBED3, ZBED8, ZBTB45, ZBTB47, ZFPL1, ZFYVE21, ZFYVE9, ZGLP1, ZNF33B, ZNF609, ZNF768, ZP3, ZSCAN2, ZSWIM9, ZWINT
